Paper: PMC9551460
Source: Rummagene, which extracts columns of genes from supplementary tables. Genes are given as human symbols even where the study used another organism, and not in the table's order.

Column: fmolb-09-1027912.nxml--Gene_abbreviation
Caption: which NRF2 regulates almost all the genes related to iron metabolism and glutathione metabolism. **Table 4**  Nrf2-regulated iron and glutathione metabolism related genesABCB6FECHSLC48A1/HRG1HMOX-1BLVRBAMBPFTH1/FTLFPN1GCLGSSLC7A11GPX4GSRTXNRD1SCD1MT1GG6PD
Genes (12): ABCB6, AMBP, BLVRB, FECH, G6PD, GPX4, GSR, MT1G, SCD, SLC40A1, SLC7A11, TXNRD1
